Paper: PMC3879630
Gene lists read by software from the paper's tables and supplementary files (Rummagene). Names were converted to human gene symbols, whatever the organism studied; row order is not kept.

Column: supp_M113.032235_mcp.M113.032235-6.xls-Sheet1-Unnamed_1
Caption: Supplemental Data
Genes (808): AADAT AAGAB AAMDC AAR2 ABHD5 ABRACL ACAD11 ACADM ACAT2 ACBD6 ACD ACO2 ACOX3 ACRV1 ACSM5 ACTB ACTL9 ACTRT1 ACVR1C ACYP2 ADA ADK AFAP1L2 AGPAT2 AHCYL1 AIF1L AK1 AK2 AKR1A1 AKR1B10 AKR1E2 ALB ALDH1A1 ALDH1A3 ALDH3A1 ALG5 ALOX5AP AMD1 ANKHD1 ANKRD17 ANP32A ANXA10 ANXA11 AOAH AP3D1 AP5S1 AP5Z1 APIP APOBEC1 APOBEC3F APOH APOL1 ARAF ARF1 ARHGEF16 ARHGEF5 ARL2 ARL6IP1 ART3 ASAP3 ASL ASMTL ATAD2 ATF6B ATP2A2 ATP5F1A ATP5IF1 ATP6AP2 ATP6V1H ATXN2 ATXN7L2 B3GAT3 B9D1 BABAM2 BACH1 BAP1 BCAP29 BCL2L11 BDH2 BEAN1 BECN1 BEST3 BHMT2 BID BIN3 BNIP3 BRD4 BRME1 BRSK2 BTC BTF3 C10orf62 C21orf91 C5orf58 CA8 CABYR CACNB3 CACNB4 CAMK1D CAMK1G CAPN6 CARD9 CASP6 CATIP CBFB CBS CBX1 CCDC127 CCDC183 CCDC86 CCDC91 CCDC93 CCL23 CCNT1 CCSER1 CCT7 CD2BP2 CD300LF CDC26 CDC6 CDH26 CDK16 CDK4 CDKN1B CDO1 CDR2 CEACAM1 CENPM CEP43 CEP68 CFHR2 CFL1 CHD4 CIAPIN1 CKMT1B CKS1B CLEC10A CLIC1 CMTM1 CNBP CNMD CNTFR CNTN4 COL9A1 COMMD9 COMT COTL1 CPA3 CPA5 CPNE1 CPNE6 CPSF4 CPT1A CPTP CRABP2 CRKL CRYGD CRYGS CRYZL1 CSF2RA CSNK2B CSTA CSTF2T CTBP1 CTSK CUEDC2 CYB5R3 CYGB CYP4A11 DBNDD2 DBNL DCTN3 DDAH1 DDX41 DFFB DGAT2 DGCR6L DGKA DGUOK DHDDS DHRS11 DHRS7B DLX5 DNAJA3 DNAJB2 DNMT3A DNPEP DOHH DPAGT1 DPYSL5 DSCC1 DTD1 DTNA DUSP11 DUSP26 DUT DYRK2 E2F6 EAF1 EBAG9 EBP ECE2 ECH1 ECSIT EDNRA EEF1B2 EGLN3 EIF2B3 EIF2S2 EIF3C EIF3G EIF3K EIF4A2 EIF4EBP1 EIPR1 ELOB EMC8 EMSY ENKUR ENO2 ENOPH1 ERF ESAM ESYT2 ETFA EVA1C EVI2B EWSR1 EXOC5 EXOSC2 EXOSC5 EXTL2 EZH2 F8 FAAP24 FABP3 FABP4 FADS1 FAF1 FAM110B FAM131B FAM86B1 FBLN5 FBXL6 FBXO30 FCHSD2 FEN1 FGF12 FGF18 FKBP1A FKBP5 FN3KRP FNDC3B FOXS1 FTL FYTTD1 G3BP1 GABPA GAK GALE GALK2 GAPDH GAPVD1 GART GATD3 GBE1 GCK GDA GDF3 GDI1 GDPD5 GEMIN6 GFRA1 GFUS GGA1 GGH GHITM GJB5 GLI4 GLO1 GLOD4 GLRX GLRX3 GLUD2 GLUL GNA14 GNA15 GNAI2 GNPNAT1 GOLGA4 GOLM1 GOLT1B GOPC GP1BA GPBP1L1 GPD1 GPD1L GPR119 GPR161 GPR183 GPSM1 GPX8 GRAMD2B GSTA3 GSTM3 GSTZ1 GTF2F1 GTPBP8 H1-0 H1-1 H3-3A H4C9 HAAO HAGH HBD HDAC6 HDAC7 HDGF HEMK2 HERPUD1 HERPUD2 HINFP HJV HLA-DOB HM13 HMCES HNRNPA0 HNRNPA2B1 HNRNPCL1 HNRNPLL HOMER1 HOMEZ HOPX HOXD10 HPF1 HPS3 HRAS HSD17B8 HSPBAP1 ICA1L ICOS IDH1 IDO1 IFI16 IFI30 IFNA13 IFT25 IFT38 IFT57 IL10RA IL13RA2 IL1RN IL38 IRF2 IRX4 ISG20 JCHAIN JKAMP JPT1 KATNAL1 KCNIP1 KCNIP2 KCTD15 KHK KIF16B KLHDC4 KLK3 KLK5 KLRD1 KPNA2 KRAS KRR1 KYAT3 L2HGDH LAMP1 LAMP2 LAX1 LCMT1 LCP1 LCP2 LHFPL5 LMO4 LPAR4 LPAR6 LPXN LRG1 LRRC17 LRRC57 LSM4 LST1 LTAP1 LYPLA1 M1AP MACROD1 MACROH2A2 MAN1B1 MAPK1 MAPK14 MAPKAPK3 MAST4 MC1R MCC MCM7 MDM2 MDM4 MED10 MEST METAP1 METTL3 METTL8 MIEN1 MIF MKNK1 MKRN2 MKX MLIP MLST8 MORN4 MPHOSPH6 MRPL13 MRPL17 MRPL2 MRPL51 MRPL53 MRPS35 MS4A1 MT1G MT1H MT1X MT2A MT3 MTAP MTCH2 MTERF2 MTMR12 MTPN MTRES1 MUC1 MVB12A MVK MYLK NAGK NANS NAPB NASP NCALD NDUFB2 NDUFS6 NEUROD6 NFATC2IP NFIC NFYC NHERF1 NIBAN1 NIPA2 NKAIN2 NKIRAS2 NME3 NMRAL1 NMUR2 NNT NPLOC4 NPM3 NPY2R NR1H2 NR2C2AP NTAQ1 NUBP1 NUDT10 NUDT12 NUDT16 NUF2 NUSAP1 NXF1 OPTN OR10G3 OR11H4 OR1F1 OR1Q1 OR2A1 OR2F2 OR4B1 OR4D5 OR5C1 OR7G2 ORC4 OSGEPL1 OSTF1 OTUB2 OXNAD1 OXSR1 P3H2 PA2G4 PABIR1 PABIR3 PABPC3 PACC1 PACSIN2 PARK7 PARP11 PARVG PAX9 PBK PCDHB13 PCSK1N PDAP1 PDHX PDLIM1 PDLIM3 PDXK PEF1 PEX19 PFDN1 PFKM PFN2 PHF21B PHF23 PHOSPHO2 PHPT1 PIGF PIGS PIK3C3 PIK3CB PIN4 PIP4K2A PIP5K1A PKIG PKM PLBD1 PLCD1 PLEKHA3 PLK1 PLLP PLPP2 PLPP3 PLS3 PMFBP1 PNKD PNMA6A PODNL1 POLA2 POLR1H POT1 PPAT PPIA PPM1A PPM1B PPM1G PPME1 PPP1CB PPP2R3B PPP2R5E PPP4C PRMT6 PRPF3 PRPS1 PRR14 PRR30 PRRC2B PSRC1 PTCD2 PTGR2 PTK2B PTPRR QTRT1 RAB11A RAB11FIP1 RAB25 RAB37 RAB4B RAB5B RAB9A RABEPK RABGAP1L RABL2B RAD1 RAP1A RASL11B RAX2 RBM23 RBM38 RBM41 RBMX RBP1 RECQL5 RFPL3 RGS4 RGS7 RHOF RIOX1 RMND5A RNF10 RNF11 RNF141 RNF181 RNF41 RNH1 ROPN1L RPA1 RPL10L RPL18 RPL24 RPL27A RPL4 RPL9 RPS12 RPS14 RPS16 RPS6KL1 RPS9 RRN3 RTF1 RTN3 RUBCNL RUSC1 RUVBL1 RWDD2B S100A11 S100A8 S100P SAR1B SAT1 SCAMP1 SCIN SCLY SDSL SEC61A1 SEMA3B SERBP1 SERHL2 SERINC1 SERPINB1 SERPINB9 SESTD1 SF3B3 SFI1 SGCG SGTA SH2B1 SH3BGRL3 SH3D19 SHD SIMC1 SKP1 SLA SLC16A10 SLC22A17 SLC25A1 SLC25A3 SLC25A5 SLC38A2 SLC39A1 SLC66A1 SLC6A6 SLC7A1 SLC7A5 SLC7A9 SLC9D1 SMAD5 SMCP SMIM12 SMPX SMU1 SNAP29 SNAPC5 SNED1 SNRNP25 SNRPA SNRPG SNUPN SNX12 SNX14 SNX2 SOCS2 SOD1 SOHLH2 SPAG8 SPCS2 SPEG SPIN2B SPOCK1 SPOP SPR SPRR1A SPRR1B SPRR2A SPRR2B SPRR3 SPTLC3 SRD5A3 SRI SRSF6 SSTR2 ST3GAL6 STBD1 STC2 STK16 STX5 SULT1A1 SYT9 TACR1 TADA2A TAGLN TAL1 TALDO1 TANGO2 TBCA TCEAL3 TCEANC TERF2IP TESMIN TGM4 THUMPD3 THYN1 TK1 TMED8 TMEM101 TMEM109 TMEM147 TMEM14A TMEM217 TMEM39B TMEM47 TMEM51 TMEM9 TMOD1 TMSB15B TMT1A TMUB2 TOM1 TOMM20 TOMM6 TP53 TP53I3 TPK1 TPMT TPSB2 TPT1 TRA TRA2B TRAF1 TRAF5 TRAFD1 TRIAP1 TRIM27 TRIM51 TRIML1 TRIP6 TRPT1 TRPV5 TRUB1 TRUB2 TSC22D4 TSPAN2 TSPAN3 TSPAN5 TSR2 TTC1 TTC23 TUBB3 TUBB6 TXN2 TXNDC17 TXNL4A TXNRD1 TYMP UAP1 UBE2K UBE2L3 UBE2Q2 UBE2R2 UBE2V2 UBE3A UBXN10 UGP2 UROS USP2 USP45 VASP VPS25 VPS33B VPS4B WBP2 WBP2NL WDFY3 WDR31 WDR82 WFDC5 WIF1 WNT7A WRAP73 WWP2 XAB2 XPNPEP1 YJU2B YWHAQ ZDHHC6 ZFAND1 ZNF266 ZNF280D ZNF296 ZNF331 ZNF358 ZNF385A ZNF428 ZNF563 ZNF740 ZSCAN5A

Column: supp_M113.032235_mcp.M113.032235-6.xls-Sheet1-Unnamed_5
Caption: Supplemental Data
Genes (774): AADAT AAGAB AAMDC AAR2 ABHD5 ABRACL ACAD11 ACADM ACAT2 ACBD6 ACD ACO2 ACOX3 ACRV1 ACSM5 ACTB ACTL9 ACTRT1 ACVR1C ACYP2 ADA ADK AFAP1L2 AGPAT2 AHCYL1 AIF1L AK1 AK2 AK4 AKR1A1 AKR1B10 AKR1E2 ALB ALDH1A1 ALDH1A3 ALDH3A1 ALG5 ALOX5AP AMD1 ANKHD1 ANKRD17 ANP32A ANXA10 ANXA11 AOAH AP3D1 AP5S1 AP5Z1 APIP APOBEC3F APOH APOL1 ARAF ARF1 ARHGEF16 ARL2 ARL6IP1 ART3 ASAP3 ASL ASMTL ATAD2 ATF6B ATP2A2 ATP5F1A ATP6V1H ATXN7L2 B3GAT3 B9D1 BABAM2 BAP1 BCAP29 BCL2L11 BDH2 BEAN1 BECN1 BEST3 BHMT2 BID BIN3 BNIP3 BRD4 BRME1 BRSK2 BTC BTF3 C10orf62 C21orf91 CA8 CABYR CACNB3 CACNB4 CAMK1D CAMK1G CAPN6 CARD9 CASP6 CATIP CBFB CBS CBX1 CCDC127 CCDC86 CCDC91 CCDC93 CCL23 CCNT1 CCSER1 CCT7 CD2BP2 CD300LF CDC6 CDH26 CDK16 CDK4 CDKN1B CDO1 CDR2 CEACAM1 CENPM CEP43 CEP68 CFHR2 CFL1 CIAPIN1 CKMT1B CLEC10A CLIC1 CMTM1 CNBP CNMD CNTFR CNTN4 COL9A1 COMMD9 COMT COTL1 CPA3 CPA5 CPNE1 CPNE6 CPSF4 CPT1A CPTP CRABP2 CRKL CRYGD CRYGS CRYZL1 CSF2RA CSTF2T CTBP1 CTSK CUEDC2 CYB5R3 CYGB CYP4A11 DBNDD2 DBNL DCTN3 DDAH1 DDX41 DFFB DGAT2 DGCR6L DGKA DGUOK DHDDS DHRS11 DHRS7B DLX5 DNAJA3 DNAJB2 DNMT3A DNPEP DOHH DPAGT1 DPYSL5 DSCC1 DTD1 DTNA DUSP11 DUSP26 DUT DYRK2 E2F6 EAF1 EBAG9 EBP ECE2 ECH1 ECSIT EDNRA EEF1B2 EGLN3 EIF2B3 EIF2S2 EIF3C EIF3G EIF3K EIF4A2 EIF4EBP1 EIPR1 ELOB EMC8 EMSY ENKUR ENO2 ENOPH1 ERF ESAM ESYT2 ETFA EVA1C EVI2B EWSR1 EXOC5 EXOSC2 EXOSC5 EXTL2 EZH2 F8 FAAP24 FABP3 FABP4 FADS1 FAF1 FAM110B FAM131B FBLN5 FBXL6 FBXO30 FCHSD2 FEN1 FGF12 FGF18 FKBP1A FKBP5 FN3KRP FNDC3B FOXS1 FTL FYTTD1 G3BP1 GABPA GAK GALE GALK2 GAPDH GAPVD1 GART GBE1 GCK GDA GDF3 GDI1 GDPD5 GEMIN6 GFRA1 GFUS GGA1 GGH GHITM GJB5 GLI4 GLO1 GLOD4 GLRX GLRX3 GLUD2 GLUL GNA14 GNA15 GNAI2 GNPNAT1 GOLGA4 GOLM1 GOPC GP1BA GPBP1L1 GPD1 GPD1L GPR119 GPR161 GPR183 GPSM1 GPX8 GRAMD2B GSTA3 GSTM3 GSTZ1 GTF2F1 HAAO HAGH HBD HDAC6 HDAC7 HDGF HEMK2 HERPUD1 HERPUD2 HINFP HJV HLA-DOB HM13 HMCES HNRNPA0 HNRNPA2B1 HNRNPC HNRNPLL HOMER1 HOMEZ HOPX HOXD10 HPF1 HPS3 HRAS HSD17B8 HSPBAP1 ICA1L ICOS IDH1 IDO1 IFI16 IFI30 IFNA13 IFT25 IFT38 IFT57 IGK IL10RA IL13RA2 IL1RN IL38 IRF2 ISG20 JCHAIN JKAMP KATNAL1 KCNIP1 KCNIP2 KCTD15 KHK KIF16B KLHDC4 KLK3 KLK5 KLRD1 KPNA2 KRAS KRR1 KYAT3 L2HGDH LAMP1 LAMP2 LAX1 LCMT1 LCP1 LCP2 LHFPL5 LMO4 LPAR4 LPAR6 LPXN LRG1 LRRC17 LRRC57 LSM4 LST1 LTAP1 LYPLA1 M1AP MACROD1 MACROH2A2 MAN1B1 MAPK1 MAPK14 MAPKAPK3 MAST4 MC1R MCC MCM7 MDM2 MDM4 MED10 MEST METAP1 METTL3 METTL8 MIEN1 MIF MKNK1 MKRN2 MKX MLIP MLST8 MORN4 MPHOSPH6 MRPL13 MRPL17 MRPL2 MRPL51 MRPL53 MRPS35 MS4A1 MT1G MT1H MT1X MT2A MT3 MTAP MTCH2 MTERF2 MTMR12 MTPN MTRES1 MUC1 MVB12A MVK MYLK NAGK NANS NAPB NASP NCALD NDUFB2 NDUFS4 NEUROD6 NFATC2IP NFIC NFYC NHERF1 NIBAN1 NIPA2 NKAIN2 NKIRAS2 NME3 NMRAL1 NMUR2 NNT NPLOC4 NPM3 NPY2R NR2C2AP NTAQ1 NUBP1 NUDT10 NUDT12 NUF2 NXF1 OPTN OR10G3 OR11H4 OR1F1 OR1Q1 OR2A1 OR2F2 OR4B1 OR4D5 OR5C1 OR7G2 ORC4 OSGEPL1 OSTF1 OTUB2 OXNAD1 OXSR1 P3H2 PA2G4 PABIR1 PABIR3 PABPC3 PACC1 PACSIN2 PARK7 PARP11 PARVG PAX9 PBK PCDHB13 PCSK1N PDHX PDLIM1 PDLIM3 PDXK PEF1 PEX19 PFKM PFN2 PHF21B PHF23 PHOSPHO2 PHPT1 PIGF PIGS PIK3C3 PIK3CB PIN4 PIP4K2A PIP5K1A PKIG PKM PLBD1 PLCD1 PLEKHA3 PLK1 PLLP PLPP2 PLPP3 PLS3 PMFBP1 PNKD PODNL1 POLA2 POLR1H POT1 PPAT PPIA PPM1A PPM1B PPM1G PPME1 PPP1CB PPP2R3B PPP2R5E PPP4C PRMT6 PRPF3 PRPS1 PRR14 PRR30 PRRC2B PSRC1 PTCD2 PTGR2 PTK2B PTPRR QTRT1 RAB11A RAB11FIP1 RAB25 RAB37 RAB4B RAB5B RAB9A RABEPK RABGAP1L RABL2B RABL6 RAD1 RAP1A RASL11B RBM23 RBM38 RBM41 RBP1 RECQL5 RFPL3 RGS4 RGS7 RHOF RIOX1 RMND5A RNF10 RNF11 RNF141 RNF181 RNF208 RNF41 RNH1 ROPN1L RPA1 RPL10L RPL18 RPL24 RPL27A RPL4 RPL9 RPS12 RPS14 RPS16 RPS6KL1 RPS9 RRN3 RTF1 RTN3 RUBCNL RUSC1 RUVBL1 RWDD2B S100A11 S100A8 S100P SAR1B SAT1 SCAMP1 SCIN SCLY SDSL SEC61A1 SEMA3B SEPTIN6 SERBP1 SERHL2 SERINC1 SERPINB1 SERPINB9 SESTD1 SF3B3 SFI1 SGCG SGTA SH2B1 SH3BGRL3 SH3D19 SHD SIMC1 SKP1 SLA SLC16A10 SLC22A17 SLC25A1 SLC25A3 SLC25A5 SLC38A2 SLC39A1 SLC66A1 SLC6A6 SLC7A1 SLC7A5 SLC7A9 SLC9D1 SMAD5 SMCP SMPX SMU1 SNED1 SNRNP25 SNRPG SNUPN SNX12 SNX14 SNX2 SOCS2 SOD1 SOHLH2 SPAG8 SPCS2 SPEG SPIN2B SPOCK1 SPOP SPR SPRR1A SPRR1B SPRR2A SPRR2B SPRR3 SPTLC3 SRD5A3 SRI SRSF6 SSTR2 ST3GAL6 STBD1 STC2 STK16 STX5 SULT1A1 SYT9 TACR1 TADA2A TAGLN TALDO1 TANGO2 TBCA TCEAL3 TCEANC TERF2IP TESMIN TGM4 THUMPD3 THYN1 TK1 TMED8 TMEM101 TMEM147 TMEM14A TMEM217 TMEM39B TMEM47 TMEM51 TMEM9 TMOD1 TMT1A TMUB2 TOM1 TOMM20 TP53 TP53I3 TPK1 TPMT TPSB2 TPT1 TRA TRA2B TRAF1 TRAF5 TRAFD1 TRIAP1 TRIM27 TRIM51 TRIML1 TRIP6 TRPT1 TRPV5 TRUB1 TRUB2 TSC22D4 TSPAN2 TSPAN3 TSPAN5 TSR2 TTC1 TTC23 TUBB3 TUBB6 TXN2 TXNDC17 TXNL4A TXNRD1 TYMP UAP1 UBE2K UBE2L3 UBE2Q2 UBE2R2 UBE2V2 UBE3A UBXN10 UGP2 UROS USP2 USP45 VASP VPS25 VPS33B VPS4B WBP2 WBP2NL WDFY3 WDR31 WDR82 WFDC5 WIF1 WNT7A WRAP73 WWP2 XAB2 XPNPEP1 YJU2B YWHAQ ZDHHC6 ZFAND1 ZNF266 ZNF280D ZNF296 ZNF331 ZNF358 ZNF385A ZNF428 ZNF563 ZNF740 ZSCAN5A

Column: supp_M113.032235_mcp.M113.032235-6.xls-Sheet1-Unnamed_10
Caption: Supplemental Data
Genes (762): AADAT AAGAB AAMDC AAR2 ABHD5 ABRACL ACADM ACAT2 ACBD6 ACD ACO2 ACOX3 ACRV1 ACSM5 ACTB ACTL9 ACTRT1 ACVR1C ACYP2 ADA ADK AFAP1L2 AGPAT2 AHCYL1 AIF1L AK1 AK4 AKR1A1 AKR1B10 AKR1E2 ALB ALDH1A1 ALDH1A3 ALDH3A1 ALG5 ALOX5AP AMD1 ANKHD1 ANKRD17 ANP32A ANXA10 ANXA11 AOAH AP3D1 AP5S1 AP5Z1 APIP APOBEC3F APOH APOL1 ARAF ARF1 ARHGEF16 ARL2 ARL6IP1 ART3 ASAP3 ASMTL ASS1 ATAD2 ATF6B ATP5IF1 ATP6V1H ATXN7L2 B3GAT3 B9D1 BABAM2 BAP1 BCAP29 BCL2L11 BDH2 BEAN1 BECN1 BEST3 BHMT2 BID BIN3 BNIP3 BRD4 BRME1 BRSK2 BTC BTF3 C10orf62 C21orf91 CA8 CABYR CACNB3 CACNB4 CAMK1D CAMK1G CAPN6 CARD9 CASP6 CATIP CBFB CBS CBX1 CCDC127 CCDC86 CCDC91 CCDC93 CCL23 CCNT1 CCSER1 CCT7 CD2BP2 CD300LF CDC26 CDC6 CDH26 CDK16 CDK4 CDKN1B CDO1 CDR2 CEACAM1 CENPM CEP43 CEP68 CFHR2 CFL1 CIAPIN1 CKMT1B CKS1B CLEC10A CLIC1 CMTM1 CNMD CNTFR CNTN4 COL9A1 COMMD9 COMT COTL1 CPA3 CPA5 CPNE1 CPNE6 CPSF4 CPT1A CPTP CRABP2 CRKL CRYGD CRYGS CRYZL1 CSF2RA CSTA CSTF2T CTBP1 CTSK CUEDC2 CYB5R3 CYGB CYP4A11 DBNDD2 DBNL DCTN3 DDAH1 DDX41 DFFB DGAT2 DGCR6L DGKA DGUOK DHDDS DHRS11 DHRS7B DLX5 DNAJB2 DNMT3A DNPEP DOHH DPAGT1 DPYSL5 DSCC1 DTD1 DTNA DUSP11 DUSP26 DUT E2F6 EAF1 EBAG9 EBP ECE2 ECH1 ECSIT EDNRA EEF1B2 EGLN3 EIF2B3 EIF2S2 EIF3C EIF3G EIF3K EIF4A2 EIF4EBP1 EIPR1 ELOB EMC8 EMSY ENKUR ENO2 ENOPH1 ERF ESAM ESYT2 ETFA EVA1C EVI2B EWSR1 EXOC5 EXOSC2 EXOSC5 EXTL2 EZH2 F8 FAAP24 FABP3 FABP4 FADS1 FAF1 FAM110B FAM131B FBLN5 FBXL6 FBXO30 FCHSD2 FEN1 FGF12 FGF18 FKBP1A FKBP5 FN3KRP FNDC3B FOXS1 FTL FYTTD1 G3BP1 GABPA GAK GALE GALK2 GAPDH GAPVD1 GART GBE1 GCK GDA GDF3 GDI1 GDPD5 GEMIN6 GFRA1 GFUS GGA1 GGH GHITM GJB5 GLI4 GLO1 GLOD4 GLRX GLRX3 GLUD2 GLUL GNA14 GNA15 GNAI2 GNPNAT1 GOLGA4 GOLM1 GOLT1B GOPC GP1BA GPBP1L1 GPD1 GPD1L GPR119 GPR161 GPR183 GPSM1 GPX8 GRAMD2B GSTA3 GSTM3 GSTZ1 GTF2F1 H1-0 H4C9 HAAO HAGH HDAC6 HDAC7 HDGF HEMK2 HERPUD1 HERPUD2 HINFP HJV HLA-DOB HM13 HMCES HNRNPA0 HNRNPA2B1 HNRNPC HNRNPLL HOMER1 HOMEZ HOXD10 HPF1 HPS3 HRAS HSD17B8 HSPBAP1 ICA1L ICOS IDH1 IDO1 IFI16 IFI30 IFNA13 IFT25 IFT38 IFT57 IGK IL10RA IL13RA2 IL1RN IL38 IRF2 ISG20 JCHAIN JKAMP JPT1 KATNAL1 KCNIP1 KCNIP2 KCTD15 KHK KIF16B KLHDC4 KLK3 KLK5 KLRD1 KPNA2 KRAS KRR1 KYAT3 L2HGDH LAMP1 LAMP2 LAX1 LCMT1 LCP1 LCP2 LHFPL5 LMO4 LPAR4 LPAR6 LPXN LRG1 LRRC17 LRRC57 LSM4 LST1 LTAP1 LYPLA1 M1AP MACROD1 MACROH2A2 MAN1B1 MAPK1 MAPK14 MAPKAPK3 MAST4 MC1R MCC MCM7 MDM2 MDM4 MEST METAP1 METTL3 METTL8 MIEN1 MIF MKNK1 MKRN2 MKX MLIP MLST8 MORN4 MPHOSPH6 MRPL13 MRPL17 MRPL2 MRPL51 MRPL53 MRPS35 MS4A1 MT1G MT1H MT1X MT2A MT3 MTAP MTERF2 MTMR12 MTPN MTRES1 MUC1 MVB12A MVK MYLK NAGK NANS NAPB NASP NCALD NDUFB2 NEUROD6 NFATC2IP NFIC NFYC NHERF1 NIBAN1 NIPA2 NKIRAS2 NME3 NMRAL1 NMUR2 NNT NPLOC4 NPM3 NPY2R NR2C2AP NTAQ1 NUBP1 NUDT10 NUDT12 NUDT16 NUF2 NXF1 OPTN OR10G3 OR11H4 OR1F1 OR1Q1 OR2A1 OR2F2 OR4B1 OR4D5 OR5C1 OR7G2 ORC4 OSGEPL1 OSTF1 OTUB2 OXNAD1 OXSR1 P3H2 PA2G4 PABIR1 PABIR3 PABPC3 PACC1 PACSIN2 PARP11 PARVG PAX9 PBK PCDHB13 PCSK1N PDAP1 PDHX PDLIM1 PDLIM3 PEF1 PEX19 PFDN1 PFKM PFN2 PHF21B PHF23 PHOSPHO2 PHPT1 PIGF PIGS PIK3CB PIN4 PIP4K2A PIP5K1A PKIG PKM PLBD1 PLCD1 PLEKHA3 PLK1 PLLP PLPP2 PLPP3 PLS3 PMFBP1 PNKD PODNL1 POLA2 POLR1H POT1 PPAT PPIA PPM1A PPM1B PPM1G PPME1 PPP1CB PPP2R3B PPP2R5E PPP4C PRMT6 PRPF3 PRR14 PRR30 PRRC2B PSRC1 PTCD2 PTGR2 PTK2B PTPRR QTRT1 RAB11A RAB11FIP1 RAB37 RAB4B RAB5B RAB9A RABEPK RABGAP1L RABL2B RABL6 RAD1 RAP1A RASL11B RAX2 RBM23 RBM38 RBM41 RBMX RBP1 RECQL5 RFPL3 RGS4 RGS7 RHOF RIOX1 RMND5A RNF10 RNF141 RNF181 RNF208 RNH1 RPA1 RPL10L RPL18 RPL24 RPL27A RPL4 RPL9 RPS12 RPS14 RPS16 RPS6KL1 RPS9 RRN3 RTF1 RTN3 RUBCNL RUSC1 RUVBL1 RWDD2B S100A11 S100P SAR1B SAT1 SCAMP1 SCIN SCLY SDSL SEC61A1 SEMA3B SEPTIN6 SERBP1 SERHL2 SERINC1 SERPINB1 SERPINB9 SESTD1 SF3B3 SFI1 SGCG SGTA SH2B1 SH3BGRL3 SH3D19 SHD SIMC1 SKP1 SLC16A10 SLC22A17 SLC25A3 SLC38A2 SLC39A1 SLC66A1 SLC6A6 SLC7A1 SLC7A5 SLC7A9 SLC9D1 SMAD5 SMCP SMIM12 SMPX SMU1 SNAP29 SNAPC5 SNED1 SNRNP25 SNRPA SNRPG SNUPN SNX12 SNX14 SNX2 SOCS2 SOD1 SOHLH2 SPAG8 SPCS2 SPEG SPIN2B SPOCK1 SPOP SPR SPRR1A SPRR2A SPRR2B SPRR3 SPTLC3 SRD5A3 SRI SRSF6 SSTR2 ST3GAL6 STBD1 STC2 STK16 STX5 SULT1A1 SYT9 TACR1 TADA2A TAGLN TALDO1 TANGO2 TBCA TCEAL3 TCEANC TERF2IP TESMIN TGM4 THUMPD3 THYN1 TMED8 TMEM101 TMEM109 TMEM147 TMEM14A TMEM217 TMEM39B TMEM47 TMEM51 TMEM9 TMOD1 TMT1A TMUB2 TOM1 TOMM20 TOMM6 TP53 TP53I3 TPK1 TPMT TPSB2 TPT1 TRA TRA2B TRAF1 TRAF5 TRAFD1 TRIAP1 TRIM27 TRIM51 TRIML1 TRIP6 TRPT1 TRPV5 TRUB1 TRUB2 TSC22D4 TSPAN2 TSPAN3 TSPAN5 TSR2 TTC1 TTC23 TUBB3 TUBB6 TXNDC17 TXNRD1 TYMP UAP1 UBE2K UBE2L3 UBE2Q2 UBE2R2 UBE2V2 UBE3A UBXN10 UGP2 UROS USP2 USP45 VASP VPS25 VPS33B VPS4B WBP2 WDFY3 WDR31 WDR82 WFDC5 WIF1 WNT7A WRAP73 WWP2 XAB2 XPNPEP1 YJU2B ZDHHC6 ZFAND1 ZNF266 ZNF280D ZNF296 ZNF331 ZNF358 ZNF385A ZNF428 ZNF563 ZNF740 ZSCAN5A

Column: supp_M113.032235_mcp.M113.032235-7.xls-Sheet1-Unnamed_1
Caption: Supplemental Data
Genes (95): ABHD16B ACAD10 ACAD11 ACO2 ACTR10 ADK AHCY AHCYL1 AK1 AK2 ALDH1L1 ALDH8A1 ANKHD1 ANKRD17 ANXA11 APOH ASS1 ATP2A2 ATP5F1A ATXN2 BCL2L11 CA3 CARD9 CAT CBFB CBS CBX1 CFL1 CKMT1A CLIC1 COMMD9 CRYZ CTBP1 CTNNB1 CYP2C8 DCUN1D2 DNAJB2 DOHH DSG1 DYRK2 EIF4A2 EIF4EBP1 ESD GATD3 GLDC GLOD4 GLRX3 GLS2 GLUD1 GLUL HBD HRAS IDH1 IL1RN LSM4 MCC MCM7 MDH1 MIF MTCH2 NDUFS6 NHERF1 NSF NXF1 OLFML1 PARK7 PRMT6 RAB4B RABL2A RAC2 RNF11 RNF141 RNF41 S100A11 S100A8 SEC31A SERPINB9 SLC25A1 SLC25A5 SMPX SNUPN SOCS2 SOD1 SPRR1A STK16 TERF2IP TOP2A TPTE2 TRAF5 TST WWP2 XAB2 ZNF256 ZNF266 ZNF394
